Gene lists read by software from the paper's tables and supplementary files (Rummagene). Names were converted to human gene symbols, whatever the organism studied; row order is not kept.

Genes (47): IL5, TSLP, IL33, VEGFD, TNFSF10, TGFB2, IL6, IL31, EPO, MIF, TGFB3, IL21, IFNL1, IL2, IL7, CCL17, IL3, IL17C, FLT3LG, ICAM1, IL10, CRP, TPO, IL18, CCL27, IL4, IL17F, VEGFA, IL9, CCL7, IL22, IL16, CXCL8, CCL2, IL27, IL17B, CXCL1, CHI3L1, IL17A, CSF2, VEGFC, IL17D, IL13, IL15, TGFB1, CSF1, CSF3
Column: Table_1.DOCX-2-Supplementary_Table_3_Independent_two-group_Mann-Whitney_test_for_screening_82_biomarkers_in_Cohort_1_and_verification_of_16_biomarkers_in_Cohort_2
Caption: freeze-thaw cycle. These BCGP samples served as baseline normal in comparative analyses. Supplementary Tables **1, 2**  Click here for additional data file

Genes (9): IL2, IL10, CCL7, CRP, CSF1, IL6, ICAM1, MIF, VEGFD
Column: fonc-08-00585.nxml--Biomarkera
Caption: To assess the differential expression between **2**  Differential expression analysis between OSCC and BCGP samplesbFGFCRPI309ICAM1IL10IL1aIL1RaIL2IL6MCP3MCSFMIFMIP1aSAATie2VEGFD

Paper: PMC6288174
